Source: Rummagene, which extracts columns of genes from supplementary tables. Genes are given as human symbols even where the study used another organism, and not in the table's order.

Genes (2210): SHC1 IFNAR2 MRPS26 BRMS1 TARDBP APAF1 GREM1 U2SURP ADAMTS6 CHCHD10 ICAM3 AARS1 EHD3 BEND6 SEMA6B NFYA CENPK FMNL1 RUMY4 SUN2 HNRNPAB HIP1 CRBN TMEM165 CRAT UBE2K MYBL2 PITPNC1 ADO DOCK6 ARHGAP19 CBX5 GAS2L3 RPL21 PAPSS1 RBM38 CNOT3 MANF PRXL2B MAD2L2 ERCC6L2 CLN5 ZNF609 SNX17 CCNY NUDT8 NEU1 ABCA13 OAS2 EXD2 IFI44L FNBP4 RNF5 PIK3R1 AREG RPS14 GALNT18 MFGE8 PHF3 IVNS1ABP BAD MEAF6 DHX30 DNASE1 SEMA4C ANPEP TUBGCP2 KMT2C PKIA PDGFRA H2BC4 TM7SF3 LDLR SNRPN RAB7B SLC30A1 CTDSP2 CHTF8 CBR1 CCDC71L RPS5 DKC1 RPS6KB1 PPIE SMPD1 ANXA2 CBR3 RANBP9 BAZ2A EBF3 BRPF3 GPX1 SLC35H1 ACTB PARD6G HSPA5 ABI2 FKBP7 LZTS3 NADSYN1 PPM1G QPRT BLCAP AGO2 SRGAP2B MEIS3 TPT1 SEC22A HACD2 TMEM14B GNAQ AHCTF1 CXCL1 CST3 SLFN5 SLIT2 STRADB ZSCAN25 TACSTD2 NFE2 MORF4L2 PEF1 BBX PSMC3IP TRIM37 LMNB1 OASL HADHB AMIGO2 PKD1 ALPK2 SOD1 EHD2 RALB IL6ST AGPAT1 FBRS CLU DHRS7 XDH SKIL BRWD3 CBX8 STOX2 B4GALT5 POLQ KAT2A GPR162 MGST3 ATN1 PRXL2C PSMD7 GPR146 CCDC9 BCS1L SMIM11 CLK2 ANP32E FAM3C GSTP1 RRM2 RB1CC1 KIAA1549L HDGFL3 ADAP1 KIF2C PAQR4 PLEKHH3 THRAP3 CAPN15 ALMS1 CIP2A ERF LPIN2 IL24 MMP16 SETD1B ATP6V0D1 MAFK DAZAP1 RBM43 LRRC59 UBALD2 PHLDA1 RPL7A CDK11B MOV10 BRD10 ZSWIM8 UBE2L6 ERBIN SH3BP1 ZNF697 SPRED3 ITPR3 COL6A2 SNX3 ATP6V0E2 UQCC3 WDTC1 LGALS3BP INSYN2B TSC22D3 SIGMAR1 NDUFA9 RAD51D GNPAT VMA22 ANGPT1 FLYWCH1 PAN3 RPS19 PRRC2C NIBAN1 COMTD1 ADI1 EMP2 DNAAF2 CDH4 NQO1 TRIM22 DNAJB2 HEXA PDE6G PSG4 CCDC97 NAPG RPS20 LRP8 ADAM23 PPM1K C12orf75 RPS18 CLMB GLG1 POLR2L C8orf58 FKBP9 INPPL1 HPS1 PLK3 GLIS2 MME KDM5C THRA AP2A1 RPL13 CHST14 TGFBR1 ARHGEF2 ADIPOR2 MYO18A TP53I3 ITGA5 TXNRD2 SRD5A3 NPTXR TXN2 DOCK10 CYFIP1 VOPP1 GALNT7 EIF3M ADAMTS15 CALD1 PPP1R12A RAD23A TPRG1L CALU RPLP0 TUBG1 METTL17 SLC39A7 ABHD14B PYCARD UACA UROS ARAP3 PARP4 GLT8D2 CDC42EP5 PLOD3 APBB1IP DIPK2A CDKN2B PPP1R3C PLPP1 USP53 CSPG4 NOMO1 SH3BP5L PAPPA TLR4 CLCN4 CGAS IGBP1 MRPL39 SPTLC3 TBC1D9 DENND10 RNF182 GTF3A FNBP1 TRIM62 ACAA1 FSTL1 CEP97 RPS3A LGR5 KHK ANKS6 MGAT5 KANK2 SERPINH1 PDIA3 IRAG2 SSB ABCF1 ZEB2 NIPBL OXTR MYL12A SLC4A2 RPS26 RAB40C NBPF19 CLTB COPG2 UGGT1 MAPK6 P4HB KLHDC10 TWIST1 RRAGC EZR SLFN11 ENAH PTPRE TNFSF9 CAPNS1 C1orf21 OAZ1 C1QTNF2 IRAK1 WIPF2 ADAMTS4 SRPRA FAM217B AHSA1 CDKN2D OLFML2B PABIR1 IFI27L2 MARCHF8 PRKAR2B SLTM CDH10 MXD4 NBPF10 PALLD GDNF C14orf132 GTF3C1 HJURP TUT4 TMF1 AP1M1 NPEPL1 SV2A PTPRH IRS2 PDZD11 ARMCX6 PPM1B RPLP1 MMP9 TMEM242 TPD52L2 SLC16A3 GCLM SPG7 KPNB1 SIM1 HSPH1 PTMS GNPDA1 SMARCA4 EIF2AK4 ATP6V0E1 LAMTOR1 NSRP1 AP1S2 HNRNPD NBPF14 NEFL BRD2 SFRP1 NDUFB5 RAB27A NPAT BMP2K VASN ARL2 PHLDA3 SPR SEPTIN6 TPP1 MBOAT7 PANK1 PAPSS2 PIM1 CYP1B1 SURF1 RPL10 NDUFA13 KCNAB2 SETD5 SLC25A46 ARHGEF17 PYGB BRK1 CPT1C APEX2 DDX24 DAG1 ZNF622 CAT CYBRD1 TMEM14C RTL8B ADH5 ABLIM3 BLM SMIM29 SPCS3 SLC41A1 BCORL1 NRG1 DGCR6L LYST TMEM117 ARHGDIB CACNA2D1 YES1 FKBP1A AP3D1 VSIG10 GADD45A DMTF1 TLN2 TFPI2 SRI IL7R RIN2 LOX PARP10 INPP5J BPHL COL6A3 PLOD1 ANKRD52 ESYT1 RNF185 GMEB2 GALM SAMM50 CUEDC2 ZHX1 PGLS PRTFDC1 CBFB NDUFAF8 JDP2 SMAP2 CSF3 SRP54 SAMD4B POLE PCNX3 DTX4 MUC1 CLIP1 GSS MAP2K3 ITGB1 CAPG CFAP251 C1QL4 TESK1 RPL23 TGFB1 KAT2B ACADVL NUCB2 SLC12A8 PHTF2 HRAS TMEM230 RFXAP CEMIP PWWP2B RPL18 DDB2 STX10 H1-0 ZFP36L2 TBPL1 TMEM217 CA12 ICMT UBQLN2 CDC42SE2 IDE GPR155 TSPAN6 GIT2 BCL3 TWF2 RMDN1 FHL2 HSPA4L TFPI ZNF623 RNF114 ASH1L NDUFV3 RNF166 KDM6B CHCHD7 COPS9 GTPBP1 DNPH1 PNPLA2 ALS2 DPYSL3 ATP2B4 ATL2 GET3 NHSL3 TTLL1 LCA5 CCND1 ULBP3 SPAG9 MARK3 WWTR1 RAB11FIP5 HEBP1 CD83 STIMATE-MUSTN1 LAMA5 GPN1 POLG KIF5B RAB3GAP1 ALAS1 GPBP1L1 ACP5 CDC45 SQLE PSTPIP2 TFE3 DMD IRAK2 RPS6KA2 H4C15 NCOA3 SLC2A12 SFSWAP GSR AEBP2 ADAM11 RPS3 RPS16 PER1 WDR1 NACC1 PLAA XPO5 RAB11FIP1 FJX1 ACSL4 PIKFYVE MEF2D FASN TSPAN10 NECAB3 UGCG ZNF513 CMTM3 SET FXN MIDN OAS1 WNK1 ITGA10 SRPK1 KALRN UHRF1 CLIP2 COL4A2 YY1AP1 CRY1 COL7A1 ANXA6 COL5A1 BPTF FLOT2 PCCB KIFC3 CALCOCO1 LOXL3 KYNU PBX2 JUNB FKBP10 NEURL1B NDUFB10 TNFRSF14 ARID3A CYP2U1 EP300 STK11IP DRAM1 FMR1 ABHD4 CDH18 HS1BP3 NFATC4 S1PR1 IKBIP CALR CLTA MAP7D1 ST3GAL2 FAP HNRNPH3 PIEZO1 VASH2 TACC3 RPS27 PPRC1 RPL8 MRPL9 LAYN TPM4 BDKRB2 TNFRSF1A ACADM MED13 ZNF365 FKBP5 SRCAP GIGYF1 RPS4X HINT2 ZBTB4 EIF3J PKMYT1 ATP9A ABCB6 PLPPR2 GSTM2 TJP1 PRSS12 KHDRBS3 WDR90 LY75 TMOD3 ZNF383 TMCC1 FBXL7 RFWD3 EVA1B CFL2 SPATA20 RAD54L FNDC4 STAT4 UNC119B BAG1 SYNGR1 PHF19 MORC4 BAG6 ZNF703 NTPCR PRR11 COX5B SMC2 PPL EHBP1L1 ETV5 TBX2 PNPLA6 PIGU RSU1 TMEM26 IDH1 STAU1 CCN5 CRYL1 YWHAB CALM1 COMMD9 THSD1 ZNF24 DRAP1 TAB2 KIAA1958 H2BC21 CTDSPL TAPBP DENND4B GPBP1 ARSI IL31RA GAPVD1 KLF6 NTNG1 GPD1L SIN3A MLLT11 HOOK3 MRPL58 HSDL2 MAFF MRM2 LRRC42 ATP5MC3 ZGPAT H1-10 GAS2L1 SAP30L KIF15 CFAP410 IFRD1 RPL31 GJC1 ENPP1 SLC16A14 ABCA6 FST PSAT1 MASTL SCD CRISPLD2 TRIM32 PLCB3 MYO19 PTPN22 CNTROB TCEAL7 DSE COL6A1 CASP8AP2 HASPIN ARHGAP11A SMAD3 H4C14 USP33 FGF2 MDC1 COTL1 PTPN12 ODR4 SLC7A5 GPAT2 HNRNPA2B1 SLC9A1 BEX3 MIF SLX4 PDP1 RPL36 LTBP2 PCGF2 HNRNPH1 CLSPN TMEM64 NASP TNS1 LRIG1 TBL1X CSNK1E B3GALT5 MICB IPO9 MAGT1 COL4A1 MRGPRF DUSP8 CHST3 PFKP TP53BP1 RPL29 LBH CLEC16A NPR3 GRIPAP1 DPP4 CAPN2 GNPNAT1 FRZB SLC25A43 RPS8 SH3RF2 DCP2 TMEFF2 LXN ALDOA RNF187 RSF1 JAM2 ENPP2 SH3D19 BTG3 NOTCH2 KCNQ3 MGAT2 ESM1 JMJD1C RIMKLB FAXDC2 SSH1 PNN CKAP2L FBXO32 ARRDC4 ISCU CCN2 EFEMP1 SMARCA1 IER2 MAPK14 XIAP SYTL3 C3 RCOR1 EEPD1 DIS3L2 ZNF561 TSPO EIF4A1 SAMD12 GUK1 MKLN1 CA11 UQCRB MX2 TRIAP1 C2CD3 RPS27L PAK1 TIMM22 TCOF1 RPL23A SH3BGRL EHHADH DIS3L HSPA6 EPS8L2 GNB5 BTG2 NEK7 SUN1 ECH1 SREBF1 PMEPA1 SEC14L1 GNG4 ITGAV IFT20 NTN4 ISCA1 TLK1 NCAPG CTNNAL1 ATRAID INO80 THY1 TSLIG3C NDEL1 COL9A2 HS2ST1 CEP152 MRPS34 CDK2AP1 LCP1 ZFC3H1 L3HYPDH PANK3 CENPE CAP2 ARID1A EIF3A CUL3 ARHGAP22 TMEM245 FAM91A1 DENND6A CXCL12 DDX21 POSTN FAM171A1 NIPSNAP1 SCD5 TNFSF12 DBN1 GFPT2 C3orf18 CD99 EFNB1 ABRACL LNPK ANKRD17 SEMA3C B4GALNT1 PNPO INA ITM2C CDK16 TRIM3 SSRP1 VAT1L AMMECR1 TLE4 SNX9 SIPA1L2 POLR3D EMB NME1 SEPTIN4 EDIL3 ELOA SMARCA2 NEK6 CPAP CHMP3 PM20D2 PITPNM1 MACIR LRATD1 ASB9 WIPF1 NDUFB2 TRIM27 FMN2 BLVRA TMED4 ZNF488 PRRC2A CAPZA1 NDUFB7 SMIM14 CHD4 NID1 UBE2L3 ENDOD1 CTBP2 CHD1 RPS6 SPOCD1 CCNT1 GUCD1 ZBED11 DDX3X RPL18A EHD4 DCAF11 OSMR SRSF8 UBE2M OGDH RBM28 STK3 MBD3 AHI1 RSAD2 CHSY1 TSLP ELL COMMD7 TRIP6 DUSP14 BRWD1 AASDHPPT NEDD8 NKIRAS2 RACK1 TCAF1 COG4 UAP1L1 ANKRD13A PYURF PPP1R3B TMOD2 ACSS1 COL1A2 BCAT1 FOLR3 BAZ2B COMMD8 LRRCC1 AKR1B10 BTBD2 ACAP3 PPP1R16A SLC25A4 RPS15A E2F8 TXNRD3 GATAD2B WIZ PDCD1LG2 DTD1 SUGCT COL8A1 ENC1 SKIC2 PCSK7 PIP5K1A GLS2 KITLG GREB1 AP1S1 LAMTOR2 R3HCC1 HAS2 DLK2 H3-3A PSMD11 NDUFB1 GALNT6 PRKD1 LRRC15 MAN1B1 DNM1 LMF2 ORAI2 ZC3H18 NUFIP2 PDE4DIP CDC6 SORD MRPL11 RIMBP3 TRIM16 PLEKHG2 RPS6KA3 BTN2A1 POU2F2 MCRIP1 SLC66A1 NEK9 TANK SNAI2 SLC38A4 TPR GNE FBXO7 PRKAR1A TADA3 SCAF11 GPRC5B MFHAS1 TAX1BP1 AKT1S1 FOCAD ACSF2 RPS25 ARMCX1 H1-2 TOMM7 SCN2A MYPN RIF1 PAFAH1B3 CPEB4 GRINA VCP ING1 DKK3 ATXN2L ACOT7 VSTM4 MICA L1CAM C1GALT1 RAPGEF6 PSMB2 ARSL ANKRD11 IFT80 VWA1 IBTK PADI3 TGFBI NFAT5 VDAC3 MMP2 ECPAS EDNRA MAP4K4 PRDX2 RNASET2 DEF6 POLR3G PARP16 CREG1 GDE1 TMED5 TGFBRAP1 TIMCC TMCO4 ODC1 TNS2 IL15 RUVBL1 NGDN NFIC RPL27 RAD54L2 TNPO1 IL6 C21orf58 MYL6 RILP RASSF1 ARVCF ERLEC1 ARPC1B RTL8A BDH2 MMP14 BRSK1 AKAP5 B3GNT9 FAIM2 ERGIC1 CASP6 SNN GALC EIF5B FAM20B TM2D2 PEA15 S100A11 B4GAT1 HNRNPU RAPH1 MRPL24 HGSNAT ASF1B PTK2 MARVELD1 RCN1 PHTF1 FASTK NFKBIZ SLC36A1 NPTN C1QBP SIPA1 TPX2 CENPF SEC24D SLC25A25 P2RX7 CXCL8 LRRC8A LRCH4 UPF3A SBNO2 UBE3D AMZ2 ANK2 TOP1MT MDH2 GTF2H4 FIBP SIKE1 HADH PAICS SEPTIN8 NT5DC1 PHLDB1 FOXP4 GULP1 MAP3K11 RAC3 IMP3 DVL1 LOXL1 IFT172 GLIPR1 SERBP1 CENPN LIMS3 EFNA5 SIGIRR DNAAF4 NOP53 ALKBH2 WDR26 ZNF385A HYOU1 RASGRP1 EP400 PHACTR4 GALNT15 THNSL1 GFPT1 FURIN TRIP12 ACSL1 ELK1 SSC5D RNF145 NLRC5 VEGFA ASXL1 GOLGB1 KRT34 DSTN B4GALT1 NT5DC3 CDK9 CFAP298 BGN UBE2G1 CUL1 TMEM50B MRPL32 TENM3 SHISAL1 PRR19 PDS5A ITPRID2 TCF19 HEXB PTN GABPA NOMO2 COBLL1 EIF4EBP1 TICAM2 HES1 ANP32B RPS24 SPSB1 INCENP MFAP5 NDUFB8 SCN1B NAA15 RPSA HCFC1 LUM ABHD5 GPX8 TRIM2 PLCL1 FAM193A HERC5 TLCD4 INSIG1 LY6K GOLPH3 MCAM LMAN1 KAZALD1 HMGB2 MGST1 PRR14 FTL ARHGEF6 CCDC88A MYBL1 IFFO2 MAMDC2 RGMB PPP1R7 CLK3 ECT2 RNPEP HSP90B1 MIDEAS BLOC1S2 WDFY3 CRAMP1 SUPT6H GRK6 BUB1 SCHIP1 CCDC90B LRRC47 SLC20A1 MAP3K14 CDIP1 PCNT CROT R3HDM1 USP25 DCHS1 DEPTOR ATP2B1 UQCR10 SLC44A1 SLC25A30 ENO2 CCDC71 DTL DPF2 CHAF1A CMTR1 LHFPL6 NDFIP1 RPS2 SFXN3 MID1 DDX54 FAM13B RPL13A CHD7 SRSF11 BMF CELSR3 THEMIS2 GNG12 TERF2IP ASTN2 DOT1L SERGEF SLC37A2 FAM131C EXOC6B ASXL2 PRKACA PPP1CC HELZ2 TRIM38 PHIP GLI1 SOX4 DUSP11 TSR3 RPL37A TBC1D8B ETNK2 CSTF2 LGALS1 PERP SCYL1 GATAD2A NR2F6 EHMT2 NPLOC4 LYSMD3 RPL26 SMC1A COL24A1 PHF23 RPL7L1 NUCLEOLIN CDC25B REXO1 AR MT-CO2 SCAMP5 SAMD9L NEDD8-MDP1 SRRM1 DUSP3 ZNRF2 RAB8B CTSS ZSWIM1 SASS6 CD109 APOOL CYFIP2 TRAF3IP2 GRHPR ATXN7L3 CLPX TEDC1 RBBP6 TAOK1 KDM5B PCBP4 MVB12B PCNP ARFGAP3 SNX7 TTC5 TENM4 GCSH C11orf24 FGFRL1 GADD45B MT1E MRPL18 UBXN4 KDM3A MED12L CC2D2A NR1D1 KHSRP SEC22B ATP5F1A PNISR MAP2K6 PPAN-P2RY11 IL4I1 MPHOSPH9 COX6A1 KLF11 RPL35 SOAT1 RECQL4 PHGDH STEAP1B FAM114A1 NDRG3 ERCC6L SHOX2 ITGA6 MTPN ATP1A3 NATD1 RAB38 RETREG1 MZT2A GOLM1 CHML RPS6KA4 METRN CTDSPL2 SLC38A2 ZFYVE26 ETS2 CCHCR1 APOL1 ASMTL FAM13C TMEM51 SEC63 RETSAT SSR3 SYNRG PALM2AKAP2 HECTD1 ZMYND8 HK2 SERPINB2 SIRT2 CPED1 SSPN C11orf87 KDM2A SRC STC2 CDCP1 PDLIM2 FADS1 POLR3E GALNT3 ASB13 ZBTB7B LRP11 CORO1C HECW2 CLCF1 OSBPL1A GCHFR MRPL49 ATF3 GPNMB PRRX1 PATZ1 NPEPPS MON1A FDFT1 OTUD7B GASK1B DAGLB KHDRBS1 WNT5A H2AX CARS2 RERE COL1A1 SMYD2 PCYOX1 ACLY ANKLE2 GTF2F1 ARGLU1 C2CD5 ADIPOR1 TMEM170B SH3BP2 MAGED2 RPL11 THOC2 METTL16 ANXA4 EIF4G1 GAMT IMPDH1 UBA7 ALCAM RC3H2 TCTA KCNAB3 ICAM1 GABARAPL1 PTPN4 HDAC2 KLF16 USP32 ESCO2 MOCOS USP10 EVI5 SAMD8 P4HA2 JPT1 HSPB8 RRBP1 AHR UBE4B EGR1 VSIR MIMS2 PIK3C2B NCS1 CYTH1 LENG8 KIAA1549 PIGO FHOD1 RELN LPCAT4 SMURF1 DSP E2F1 GPR157 TCERG1 TOP1 HOXB2 PROSER3 F2RL2 HES6 FAM111B TSPYL2 CRTAP GOLGA2 PRMT2 TVP23C-CDRT4 FERMT1 HROB PDGFRB PPP6R1 FUBP1 TAF13 CIT TAGLN MYL9 KLF10 KLHL7 YWHAH ZFP91 MAFG SSH3 PTER RAG1 SPOCK3 ODF2 CDH13 BUB1B F8 GLRX2 TNFAIP6 INSYN2A MATN2 TES ST13 PDLIM1 UBL4A HDGF FOSL2 CAMKK1 EMILIN2 ABHD2 ARID2 IFITM1 KDSR TM9SF4 DBNDD1 FDXR DNAJC18 GON4L APOBEC3C KTN1 SCN9A HNRNPL PTPRK SPEN ILF3 TNFRSF1B ANKRD12 BCAP31 SUCO TRUB1 FANCA TRAPPC2L ADD1 CHD3 DYSF ATG2A ROR1 RNF144B PLTP GM2A ADAR TOPBP1 SNRNP70 TXLNA CD151 URI1 NTHL1 ANO4 FMNL3 CSF2 POLR2A KRI1 RPL37 SON TRIM44 GOLGA4 SEC61A1 XRCC2 ACOX1 TMEM38A XBP1 ASAH1 AFAP1 CUTA USP11 CDCA7 GALNT12 PIK3IP1 SLC9D1 EMC1 DMWD KRT18 KLHL21 LAMB2 MAGED1 MT-ATP6 GNL1 LOXL4 PRPS1 TOX2 HP1BP3 ROCK1 GSTO1 SETD2 PRDM8 NEXN FGD4 CASP3 TNPO2 MMP15 TLR3 NEGR1 YTHDC1 ADAM19 OSGIN2 CDK11A CABLES1 QDPR OPA3 COL5A2 OTULINL CDK2 SLBP CREBBP ATAD2 PIM3 AOX1 TCF20 ABHD10 SCG2 WDHD1 MRC2 PARVB FILIP1L MIB1 DENND2B SPARC CREB3L1 RRAD NTAN1 STARD4 ATP8B1 FOXO3 VAT1 DHRS4L2 BRCA1 DDIT4 ZNF865 ARHGAP29 SNX2 FBXL19 SAP130 IL11 H2AC6 PLOD2 PARP14 TUB DNAL1 PABIR2 GLRX ZFAND3 NFE2L1 PEBP1 PLEKHA4 ANXA1 CXCL3 PTGR2 NRDE2 DCLK2 GALNT16 GALNT10 PCGF3 BRI3 ADAMTSL4 JADE1 DPM3 ANOS1 ERP29 FAS FSCN1 ZNF629 TPGS2 JARID2 CCDC167 MEIS1 CHERP KIF20B GJA1 SCMH1 FICD PHF13 TTC28 POPDC1 FCHSD2 FBXO11 ALAD GDI1 TOR3A ALG1 CD47 ARAP1 USP37 COASY MBD6 SMC3 CSRP1 TM4SF1 NOPCHAP1 FNDC3A CCL5 CD276 RGP1 WARS1 TGM2 DNMBP PHF1 RECQL SRSF4 MEAK7 ATP2C1 TMEM14A HCFC1R1 ATG12 UBE2S ALDH7A1 ERAP2 GOT1 CADM4 ZBTB46 ITGA11 NUP50 BCHE SLC38A10 SETD1A GRK2 MKI67 AIFM2 BCKDK SHC3 C6orf62 RNF152 CDKN1A MPP4 ARL4C ADAMTS1 G6PD OS9 IDH3B ANXA8 NDRG4 ITGA1 NCOA5 ZNF587 ZSWIM4 NUCKS1 HMGCS1 CHKB TIMP1 MXRA8 FSTL3 CLGN MPZL1 RTF1 BLVRB CLMP TSPAN14 CNOT12 PLCL2 SART3 GALK1 COPZ2 TBC1D13 PAQR5 SP2 EIF3K NCOA4 CDC25A AGL EI24 SECTM1 AHCYL1 PER3 PCDH9 DAGLA SYNM DLG4 WBP11 DOK5 HIC1 UBE2R2 CEP85 PHYH PTPRG SPAG5 NECTIN2 BASP1 NOTCH1 RPL6 NAB2 VANGL1 UGDH RPS11 DYRK1A NDUFS1 POFUT4 NSMCE3 STIP1 STXBP5 RHBDF1 VASP ZFP36L1 CEP170 MRPL41 NUSAP1 LARP1B SYT16 MT-CYB MADD GNL3L DUSP7 GDF15 MCM10 RNF10 ZNF687 COPS6 RAB32 CCNG1 KPNA6 ATP5F1C SOD2 NFE2L2 HMGB3 TNFRSF11B GPT2 FOXD1 RANBP6 RCAN1 AAMP SKP2 ADGRG1 TOP2A CYP4V2 PLXND1 PRPF19 ARHGAP23 ADISSP GPATCH8 SORL1 FBLN5 EIF2D CEP192 TRIM25 ERRFI1 CAV1 MIA2 ITGB1BP1 TRIM35 RASA1 MRI1 TSPAN12 STMP1 ALDH1B1 TIGAR TSPOAP1 GSTK1 APLN CHTF18 PTPRF SCRN3 REEP3 WBP2 PPA1 CDK12 NRP2 GSE1 ARSK KIRREL3 CKAP5 TTC1 GADD45GIP1 ALDH3A2 PSIP1 C4B PHF21A COL3A1 AK5 PSEN2 FAM89B SMC4 GOLGA3 C1RL MAP3K12 BRD4 ZFPM1 ZNF185 WASHC3 SPPL2A CSTB STEAP3 IGFBP3 BBS4 TMA7 NFASC CCDC80 RFX5 TCP11L1 TAF2 SLC12A6 MPP1 GPR68 RPL17 KATNIP RNF7 TICRR KIF22 PRKAB1 CCDC142 HIF1A PPIF HLA-DMA FRYL OTUB2 CHD2 QSOX2 GOLT1B FGF1 PFN2 NUP58 RANBP10 KIF14 UBN1 PVR ARID1B SRPX PCNA PRDX5 RBM33 PHPT1 PIAS3 GFRA1 ZWINT ANKRD28 ACTA2 IER3 PHLPP2 CPNE7 BAX EZH2 CCNE2 ZMAT5 COX4I1 CCDC92 CDCA7L KMT2E SPECC1 CDR2 MRPS18B RPL35A GLRX3 ECI2 FAXC NSD2 TMED8 TBKBP1 FGFR1 MT-ND2 SMIM13 CMBL SMG5 RPL12 A4GALT ZDHHC17 PIGX AP3S1 TUBB2A RAB4A VEGFC TAF15 SERPINB7 PDE5A CCL2 WSB2 DNAJB11 RPL34 KMT2B CCNF KCNJ8 DCTPP1 BLTP3B PLEKHA2 TCAF2 CDH3 HIBCH RPL32 RASSF3 ELF1 TRIM56 AK1 MPRIP GTPBP2 RNF4 FXR2 ZC3H12A CEBPD TRIOBP PCOLCE KAZN RPL39 SIPA1L3 TNFAIP2 TPM1 LRRC20 RCC2 TMPO PEPD TDG TCEAL8 ZC3H13 PSG5 EMILIN1 RPS10-NUDT3 RPL30 HMBS PWP2 HBS1L LIG3 ACP1 EVA1C PFAS CAMSAP2 TEX261 MFSD12 ARTN SESTD1 AAK1 NDUFB3 PRUNE2 CCDC85A SRGAP2C SPP1 HACD4 ZDHHC7 ITGBL1 NCAPG2 UIMC1 KCNS3 ACER2 RBM19 ARMCX3 ATP5PO LSM14B RPL5 TIPE1 DYNC1LI2 EIF3F ADGRA2 AP2M1 TLN1 ATP5PD ESS2 CORO1B KIF4A PLAT BAZ1A CXCL6 IFNGR1 RFLNB PLEKHO1 BTBD10 TOPORS MLEC TAP1 FADS3 NF2 YARS1 NLGN2 NUAK1 CMKLR2 PTPRM COL11A1 CAVIN2 CNOT6 SMYD3 GLCE SLC4A7 RTL9 KIF3B HNRNPR SCML1 CFB LAMA4 FAM13A EMSY BAK1 TXNIP SLC25A12 COX11 CDK5 VPS8 WWC2 SLC16A2 TBC1D2B PNPLA8 IFT43 CDC50A IWS1 NUTF2 ARL1 ST3GAL5 POLE4 PHB1 ITGA7 STRIP2 ADD3 UCP2 ATXN2 USP34 HPSE CAVIN3 WDR62 SREK1 TUT7 RNF24 CAMK1G PSMD1 STXBP1 CPEB1 KIT CNIH4 KAT7 P3H3 EIF4G3 P4HA1 PCTP EIF2AK2 RFX3 TIMELESS BOD1L1 CCNQ DNMT1 HMGN2 DDX46 MAVS SSNA1
Column: media-1.xlsx-S15_p38i_DE_genes-C_ARE-Up_Cluster

Genes (1663): EIF3B GSTM4 SLC12A7 TWF2 GJA1 HIBCH SLC39A7 RPL29 TLN2 RNF114 ABHD14A ARSL GPN3 WDTC1 TEAD1 CXCL12 UGGT1 DHX30 TNS2 PKN1 PRMT3 RAB32 FOXN3 TFAP4 KDM1B ASTN2 SAMD4B TMEFF2 ANPEP TMCC1 ATOSB ABCC9 CNIH2 C3 CPSF4 CLMB GALNT15 TVP23B ANP32B NHSL3 NUCB2 PSMB9 TMEM131L EFEMP1 GHR RUNX1 DUSP14 APEX2 ANKRD13D PRMT1 GAMT RNASET2 HSDL2 NAP1L5 VARS1 AGAP2 DCBLD1 CCP110 MED16 CXCL1 SELENON PIH1D1 LSAMP ENOX1 DUSP3 PLPPR2 VASP ADIPOR2 SLC8A1 OGDH CCN4 SLC35H1 PEPD UGCG PHGDH COL3A1 FBRS FOLR3 IL1R1 RNF144B B4GALT1 LYPD6 SLC16A12 APCDD1L CPED1 GFPT1 JUNB GCHFR HJURP SSB DENND3 ARMCX3 CAMTA2 DHX29 TSPAN10 GCNT1 FNBP1L QKI SHB RCAN1 SCN1B FHOD1 NECTIN2 ADGRA2 PITPNC1 PYCARD MGST2 PRDM8 SIRT2 GNAZ FBLN5 NOP56 LTBP3 CHMP3 ADAM12 PAICS AKT3 PRUNE2 DENND4B KIF2C PRKX FAM81A SRP72 ADI1 CEMIP ADRB2 C12orf75 FGFRL1 EDN1 GPD1L POPDC1 CCND1 KLF10 CLCF1 RAB11FIP1 ABTB2 NPC2 ECI2 CD109 GIT1 FADS1 GATAD2A STEAP3 NXPE3 BDKRB2 TMEM123 TPM4 TRIM7 NEURL1B CLTB HELZ2 CSF3 DPYSL2 RBM38 CDS2 HSD11B1 NDRG3 NEK9 SPP1 PLEKHA4 CTBP2 NEU1 ITGB5 PRPS1 PHYH EDNRA SNX29 LIMS3 TKT LYN SSH2 ITGA5 QSOX2 GTF3A TMEM25 ARHGEF2 VASH2 GCLM CBR3 SLC1A5 ARVCF SLC39A14 CEACAM1 DUSP23 C2CD5 TUBB6 GRK6 GNPDA1 RNF5 UPP1 GALNT13 WWC2 INO80B PDE4C RPL36A U2AF2 SDK1 H1-2 TGFB1 CALD1 PADI3 CSRP1 FHIP1A KATNIP PRDX2 TRO RHOBTB1 GM2A NUFIP2 SPATS2L TAP1 CDCP1 CDC25B LMNB2 PCYOX1 AATF CYB5R5 RPL5 TPGS2 TRUB1 TMEM214 NFATC4 EIF5A TBC1D14 TNFRSF14 TRAF3IP2 LPCAT4 RDH5 FARP1 ICAM5 SCARA3 C1orf21 HS1BP3 TSLIG3C FXR2 KCNS2 EMILIN1 SIKE1 CC2D2A PRKD1 ARID3A ITGA7 PDGFD SIN3A DIXDC1 LGALS3BP CLK3 IRAK2 SRPRA ZBTB4 COL1A2 CLIC4 TNFAIP6 ERBB3 PANK1 SLC75A1 PLPPR4 CCDC69 CAPN15 ARHGEF19 RBCK1 NTN1 SYNGR2 EBPL PRPSAP2 MATN3 EGR3 STOX2 GMEB2 LBR TNPO2 PRR5L DISC1 SERPINB2 GSS DNAJB11 FAM110A KIAA1549 EREG MTPN RNF150 ALDH5A1 SCN2A MCAM ACADVL EHD2 FECH MAP2K6 PTPRH METTL16 PRTFDC1 CDK9 TAF13 FDXR ITGBL1 GARS1 ARF4 PMF1-BGLAP CHST2 TCEAL9 PYCR3 SLC18B1 MALL C11orf98 RCN3 BTN3A1 GSDME ARNT2 ERLEC1 EFNA5 ALDH16A1 ACSF2 ALDH1B1 CAPN2 MCM8 URGCP SH3RF2 AK1 ABHD14B HHAT ITGA10 RNF38 COX17 NUCLEOLIN TCEAL8 DCAF15 BAG6 HMOX2 MANBA TCF19 NOP58 ABHD2 TMEM26 AMZ2 MIMS2 SLC35B4 SH3TC2 RPS3A LOXL4 ZNF146 ISCU ERGIC1 NBPF3 RECQL4 MAPK14 ARMCX1 APLN KIT B3GALT5 CST3 ARID2 CITED2 PHC1 TACSTD2 ZNF185 CAVIN2 STX10 MICA PYGB RPL13A STMN3 FGF1 SRP54 OSBPL1A SHC1 MSANTD3 PRKAR2B XG SHISAL1 PLCE1 ERCC1 NEFM ABCC3 TARBP1 SLC7A5 DBNDD1 RBBP9 SNX30 BLVRB DIS3L TAF7L MIDN HMCN2 PLA2R1 PPM1G GPR162 CD47 SECTM1 LPIN1 SMURF1 ACSS1 DTX4 KLHL21 TAB2 GALM KIF3C UBE2M BSG SPARC SLC44A1 PCDHGC5 TUBA1B CADM4 EEFSEC NCK2 FLRT2 ST3GAL2 MPRIP RHOQ UXS1 ITFG1 ADCY9 FAM13B ARHGEF6 LRRC20 ZFC3H1 PHLDA1 HEATR3 TBC1D9 GALNT16 BLOC1S2 ATP5F1A TSPAN11 MPP4 CHST14 MARVELD1 PKD1 CDC37 CRY1 DPF3 PDE6G IER3 EIF4G1 DOCK6 PPA1 WSB1 CAPN1 CMBL HDAC10 NPEPL1 SPR PPP2R2A HNRNPH3 HSPB8 RAD51D B3GNT9 PEA15 NOPCHAP1 FCHO2 GLT8D2 GTPBP4 CDIP1 TMEM43 ASB13 IFI30 PLPP3 RPL31 R3HDM4 CCN2 NME1 BCORL1 COL5A2 TMCO4 HLA-A PCSK9 P3H4 SLC38A4 AEBP1 TMOD2 SMIM13 COPS9 DONSON BLCAP CYP1B1 TMEM117 TRAM1 FARSA INAFM1 KDM6B SPRY1 MMP11 BMPR2 PTPRM MAK16 ADH5 HMOX1 WDR70 SH3D19 TES CPAP RGS4 EHMT2 RBMS3 BGN BCL3 GPR161 QPRT HCFC1R1 STAT3 ASAH1 CD99 PSTPIP2 ANXA4 MRTO4 FNDC4 STXBP1 SNRPA1 ANOS1 NPEPPS RRM2 EIF2S1 SPOCD1 TGFBI SBNO2 ST13 TRIM26 MORC4 SNAI2 RASSF3 AP2S1 BZW2 RPS27 SAPCD2 NUDT11 BCKDK EVC ACP5 ST6GAL1 COL7A1 MUC1 SEMA3C KYNU SEC31A PGAM5 FAM43A SMAP2 ANKRD52 INSYN2B CNOT12 CASP3 EEF2K GPNMB SRPK1 SLC2A12 FLOT2 TOMM40 PDIA3 MT-ND2 SAMD4A SERF1A ARFGAP2 FICD CTSB CDKN1A C1R CSRNP1 AK5 DMWD KIRREL3 TMEM14A HADH TOR4A CDK4 PTX3 ARL4C RNF24 AP1S1 COG4 TIE1 TMEM259 C1QTNF2 ARMCX4 SCAMP5 TMEM14C IFRD2 IRAK1 IRS2 HERC4 AMMECR1 SLC16A14 LAMA1 ARRDC4 CRYL1 CASP2 B4GAT1 ANO4 SYDE1 RFLNB CFAP251 ADAMTSL4 SLC43A2 PDLIM1 CDCA4 SLC9A9 KIAA1549L LTBP2 HK2 ZC3H18 PHPT1 SCYL1 C5orf15 KCNMB4 MYPN HPCAL1 ATF3 PRRC2A PIM3 FBLN2 CNIH4 SLC52A2 NOMO1 HEG1 MYBL1 ABHD10 CRABP2 GAPVD1 AKAP8L LAMB3 SAP30L HSPA4 FAHD1 FAXDC2 LOXL2 VCP IL13RA1 PIP4K2A THRA TAX1BP1 GNG2 GREM1 SAMD12 ROM1 PCBP4 EBF3 FHOD3 HEXB PPP1R3B ANKS6 LAMA5 CTNNAL1 NIPSNAP1 MLLT3 PPME1 TMED9 IRAK3 AKR1B10 GNL3L TMEM217 PLK3 WDFY1 HSP90B1 NPLOC4 CDR2 OLFML2A CBR1 RTL8B NASP RASA1 RPSA ALDH2 ENDOD1 CREB3L1 VEGFA CHRDL1 PHLDB2 EIF1 RACK1 POLR3G AP1M1 CDK16 BMERB1 PSG5 GALNT6 G6PD XRRA1 FBN2 NCDN HACD2 TAGLN2 EXOC6B MSI2 WBP11 EZR PAPPA MATN2 GADD45A TUBA4A ERAP2 ELMOD2 MID1 SGCB RAB30 F2RL2 LRRC59 ADAM23 MAPRE2 CDH3 NFKB2 MCM10 ATP2B1 SLC7A1 ITPR3 OAT SCML1 ABITRAM FBXO5 LDHA LPP PEBP1 NIBAN2 LMO7 NIPAL1 SERPINF1 RCAN2 EHD1 HMGXB3 NCAPG2 ICAM1 FAM53B PALM2AKAP2 SELENOM SLC25A12 FKBP1A GALNT7 P3H1 OTULINL PDLIM2 TUB PIK3R1 MFAP4 APOBEC3C ASNS CLGN SYTL2 SPTSSA SLC5A6 PTPRN POLG KCNH1 PPM1F SF3B6 TYMS RCBTB1 PDLIM4 TXNIP SNRNP70 SCN9A JADE2 AHCYL1 C11orf87 LDLR CRTAP TPST1 ITM2B SLC4A7 SMARCE1 H2AC18 FBXO32 LRRC8C PLP2 C6orf136 TSC22D3 HPS1 ADD3 ANXA6 GSK3A YARS1 PTK7 KLHL24 PPP1CC EVA1B RPS6KA4 FKBP9 TMEM165 SHC3 EGFR PHLPP2 SLC25A30 DSE PIEZO1 RAVER2 LRP11 DIO2 USP33 C1QL4 MEIS3 SEPTIN6 TSPAN15 SUN2 EDA2R LAPTM5 GDI1 GNG4 DPP4 LZTS3 MRC2 SCD5 RHBDF1 CCL2 CBLB XDH RAMP1 ODAD3 PCNP PDGFC NPR3 COL1A1 ARHGAP26 MGST3 SLC16A3 WARS1 CIAO2B GPR85 SNN PRKCI ZNF579 PODXL DSP RC3H2 SDF4 TENM4 ADAM11 COX11 JADE1 PDGFRB MMP2 MAP7D1 DOT1L NCOA4 ZEB2 PECR FURIN IER2 CRISPLD2 BCAS4 TRIM35 ADD1 UACA RRP7A AARS1 QDPR PTPN22 MEIS1 FNDC3A RPS27L PIM1 GABARAPL1 ARHGEF28 PNPLA2 ZNF385A ROR1 GFRA1 ANP32E KCNE4 SLC20A1 CYBRD1 SURF4 TGM2 RNF185 CAV1 SNX17 PUM3 ZNF488 BPHL EPB41L1 HECW1 CTDSPL CAND2 CLTRN BAZ2A L1CAM BEX3 ITGA6 ABCA2 HPSE FGFR1 RAB3GAP1 CMTM3 PEG10 EXOC1 ZCCHC3 DPP9 SEZ6L2 SMAD5 MYL6 G3BP1 NKX3-1 NACC1 ARMCX6 GDF15 S100A13 PKMYT1 ARAP3 PEX13 ANKRD13A ATP8B1 TMEM161B ARHGEF10L LRIG1 TRPM7 TP53I3 PLCL2 DNM1 PNMA1 DESI1 MCCC1 METTL8 KLC2 KIFC3 HAUS4 IL24 HES6 CXXC5 POGLUT3 RBM19 FHL2 AREG RAD23A TBL1X AHSA1 BRD2 CCNY WWP1 ITM2C SUGCT OSGIN1 EIF4A1 SAMM50 ATP6V0B AR NEDD4L CCDC148 CDH4 DOCK10 GNB4 RRAD TNFRSF19 SLC16A2 PER1 PLOD1 CYP2U1 ANKRD40 FAM91A1 TSPYL2 COBLL1 PATZ1 MYO19 TNFRSF12A IL31RA NAPA CHMP5 EIF4B PDCD1LG2 PFDN2 NBL1 CA9 SRPX MAMLD1 NR1D2 TXNRD2 ACAT1 MT-CO2 AMMECR1L SLC17A9 TRIAP1 USP25 PMVK UBL4A PPM1H CSNK1E MBD3 STIP1 SAFB ITPKC TOP1MT ALAD BDH2 CGAS TP53INP1 PRPF31 BTBD2 PMEPA1 VDAC3 SCG2 ABCC4 UBIAD1 GPER1 MVP TDG PPP1R14A POSTN MLKL PARP10 P4HB FKBP10 MED20 RPS18 DOCK7 POR MYOF NOC2L MRPS18B ADGRG1 NCS1 KCNAB3 CABLES1 PLOD3 SGSM3 JDP2 IL6ST KANK2 SNX33 NPTXR KAT2A KCTD2 TRIM22 FRMD3 LAMB2 FUS ARPC1B NSMCE3 RNF123 NOA1 NFE2L1 KITLG LIMA1 HDGF CLMP ARG2 ASMTL MLEC ZPR1 NEGR1 TCEAL7 PHKB AIMP2 XPO5 EMB SMARCA2 ARL6IP5 PSIP1 EYA4 FERMT1 PHF23 CCNK IL11 CAMK2G LCP1 PCDH9 SREBF1 KCNQ5 GIT2 SKP2 GNE CCNB1IP1 EIF2AK4 PLXNC1 KCNS3 DHRS7 UAP1L1 KDSR THBS1 CAT CXCL8 NDRG4 COL8A1 CUEDC2 GNPNAT1 DDIT3 SLC41A2 CTDSP2 PPP1R16A ASPH OGFOD3 TFRC TMEM245 TG HYOU1 MDH1 ABCF1 NDUFB10 FMN2 CALM1 ABCF2 OSGIN2 ADAM19 SSNA1 MFHAS1 CDC6 NTAN1 SEH1L NAA20 SWI5 PSAT1 IKBIP SLC16A6 RPS4X GPT2 IL10RB LNPK CDH13 FJX1 HAS2 PREPL RILP DGCR6L LRRC8A BMF NTHL1 ACBD7 RIN2 ATP9A PAPSS1 CDKN2A CREG2 HIF1A PAPSS2 NOMO2 ILF3 ECH1 THY1 FBLN7 NF2 VOPP1 LYST SH3BP1 ZNF561 DRAXIN MAMDC2 RAD51AP1 CAPG VASN GBP2 CCDC97 PLEKHA8 FAM217B PEAR1 P4HA1 MFSD12 COPG1 RNF166 CALU ANKLE2 TSPO PRXL2B WTAP EMILIN2 MORF4L2 SCAMP3 SNX2 KAZALD1 SMO MFGE8 FAS ZDHHC7 MXD4 VPS35 AOX1 RPS19 COL6A2 RSU1 ANK2 MADD ORAI2 SLC2A3 RETSAT RPL23 ZNF609 COL6A1 CALR MYDGF HEBP1 CYTH3 KRI1 WDR62 EGR1 FBXO22 ENPP2 P3H2 PTBP1 SIPA1 LAYN STXBP6 ASPHD1 TRIOBP VPS13C FAM219B MAST4 ADAM22 HNRNPA2B1 CD276 TNFSF9 VAT1L HSPA5 SNRPG ETV5 NPTN ODC1 BRSK1 ZNF566 ATP6V0E2 UBE2K EVI5L BEND6 CASP6 HAGH MMP16 CYB561A3 FBXO21 ARHGAP11A PCMT1 PSMB1 TRIM25 NLRC5 SERPINB7 MARCHF8 DLG4 PARP4 SEC61A1 TFPI SPRING1 AMOT KLF11 LDHB KPNA1 HNRNPH1 MIDEAS PTPRG ATP1A3 VGF KDM2A STXBP2 MFAP5 VSIR LTA4H SYT16 KRT10 SERTAD4 CENPS-CORT DNAJC18 NOCT EHHADH U2SURP NADSYN1 PRPF39 CELF2 ASB9 IDH2 MTCP1 MKX SPOCK3 GSTP1 FTL ULBP1 TOX2 H4C14 C11orf96 TSPAN14 NEK6 ECPAS PRKAB1 FLYWCH1 NUAK1 NPL SLFN11 TMUB1 GRK5 GPX1 UBA7 PPARGC1B AKT1S1 BRPF3 SORD FOXO3 GPSM3 ERRFI1 IDH1 ANGPT1 NOL6 DHRS11 XBP1 TRIM34 TNKS2 TAF15 VEGFC ABI2 WSB2 RALGAPB ATXN7L3 PPP4R3A ATAD2 PDP1 PRDM4 LAMA4 CREG1 ZFP36L1 ATP5PO NT5DC1 DRAP1 H2AC19 TNFRSF1B SIAE ESM1 ALG3 CREBL2 KMT5C ICMT APAF1 SOX4 ARHGAP5 TIMP1 GXYLT1 COMMD7 SH3RF1 PPP6R1 MICAL2 HRAS TMEM109 DAZAP1 PTPN4 ITGA11 GTPBP2 BBS4 MAFF GPR176 DUSP11 FOCAD ANKRD29 SEC22B GFPT2 PLOD2 PAMR1 CCDC92 GNB5 PSG4 CLDND1 PLEKHG2 ARL2BP PLEKHM1 MRGPRF CLMN ST6GALNAC4 SOD2 CEBPZOS ETNK1 ADAMTS1 MAD2L2 ACAT2 NOP53 USP53 SERPING1 DUSP7 CLP1 GSR CD63 P2RX7 PRSS12 LAMA3 RRBP1 DCTN3 ZNF703 ALDH3A2 EIF3C SEMA6B PON2 ZSWIM4 TRMT9B CTPS2 CAP2 DPP8 KDELR1 PLEKHF1 ASIC1 CACNG4 ANKFY1 TGS1 RPL10 ITGA4 IMPDH1 LAMTOR2 TNFRSF10D RNF157 PLTP CDCA7 MVB12B UBE2S MAP2K3 RPL7A TPM1 TAF10 DKK3 HS6ST1 CTNNBIP1 NUDT3 SEPTIN8 GSTM2 DENND2A TIMELESS RNF20 NEXN SYNM SYNPO2 CBX8 AMPD2 ALDH7A1 RPLP1 TIGAR DRAM1 LY6K ECT2 SCAMP1 H1-10 FMNL1 PI4KB CFL2 FCMR EIF5AL1 MYO6 INPP5J GOT1 NAB2 ELK3 MARCHF4 FAM171A1 RAB38 UBE2L3 ZBED11 MEAK7 ABHD4 ENC1 CFB KIF13B ATG2A TMEM237 IFFO2 PFAS SSBP4 TNFAIP2 DIPK2A UBE2L6 DGCR6 ALPK2 REEP2 FAM89B PGAP1 HACD4 PERP STK32B CA11 BCAT1 SND1 ILK APPL2 AMER1 TWIST1 ILF2 CSTB F3 GRHPR MOCOS PLXNA3 FAM120A ZNF697 CLEC3B HIVEP2 CLU IL7R PMPCA CAMK2D DMKN IFT172 STMP1 TNFRSF1A HGSNAT NPC1 SPCS2 TBC1D2B GADD45B POLR3D MYBL2 TBC1D13 SLC35G1 PLCXD2 GNG12 CA12 FSCN1 ATN1 TCEA3 UBE2Z NDOR1 NIBAN1 AAMP KHK EI24 PPP1R11 TAGLN EHD3 NFIL3 CSGALNACT2 RBM14 PCOLCE FOS DGLUCY CUTA ABCA13 SSU72 KALRN PIDD1 GOLT1B PTMS FRS2 ABRACL TRIM2 CDK5R2 PTPN13 CLEC2B GDF5 SFRP1 NOLC1 CPEB4 PDE4DIP ZMYND8 ERN1 AFAP1 ZBTB7B CENPE CLPB TMOD3 IMP3 ARHGDIB BAZ1A CCNG1 PNPLA6 LYRM7 LUM TRIP12 TNNT1 ATP5PD KIF17 BTBD10 LRP5 AHR NOAZFP SH3BGRL RTL9 ACAD10 STK39 TGIF1 TNFRSF11B CENPN PVR FAM13C MAGED1 NFASC SFXN3 AHNAK2 SERPINH1 HMGB3 ATP1B1 EIF3F CYFIP2 PRPF40B DPYSL3 BCHE CTSA HSPA12A NUP58 UQCRB OLFML2B FRZB LDLRAD3 TMTC4 SORL1 DCAF11 MCTP1 ZFP90 PPL LPIN3 ADARB1 FKBP5 BAX FSTL3 EIF2D VPS26B TGFBR1 MRI1 DNM3 PTN RRAGC PHTF2 KAT2B CHST11 VAT1 PREX1 CCDC121 IFRD1 PIK3IP1 CHD4 KDM5C VLDLR SEPTIN3 SUSD5 RAPGEF1 KPNB1 TM7SF3 GRINA ITGB1 AJUBA SLF2 COL18A1 TROAP TUBG2 RPS20 GPRIN1 TGFB2 TMEM255A ST6GALNAC5 EIF3L CALCOCO2 GRK2 MME TRAPPC2L NFE2L2 C3orf18 DKC1 GALNT12 IRF2 PILRB ANXA1 PPCDC ANKRD28 WDR5 CHD3 SMIM29 GALNT10 CDCA7L LBH FKBP7 HABP4 SEC61A2 CDKN2B AP2A1 TCTA NTN4 GNAQ DDX21 NRP1 PIK3R3 TSR1 KIFBP H1-0 NECAB3 NCR3LG1 PWP2 TCAF2 MAGI1 PM20D2 TFPI2 POGK MBOAT7 MRPS34 SMYD2 SLC37A2
Column: media-1.xlsx-S15_p38i_DE_genes-D_ARE-Down_Cluster

Paper: PMC10996681 (part 4 of 4)
